Gene lists read by software from the paper's tables and supplementary files (Rummagene). Names were converted to human gene symbols, whatever the organism studied; row order is not kept.

Genes (25): SLC38A2, SLC43A1, SLC7A10, SLC7A9, SLC38A1, SLC7A5, SLC7A1, SLC1A3, SLC7A7, SLC16A10, SLC1A6, SLC3A1, SLC43A2, SLC1A1, SLC1A4, SLC7A6, SLC1A7, SLC7A11, SLC1A5, SLC38A4, SLC1A2, SLC7A8, SLC3A2, SLC38A3, SLC38A6
Column: v1.xml-Table_1-Amino_acid_transporter; v1.xml-Table_2-Amino_acid_transporter

Genes (16): SLC38A6, SLC1A7, SLC7A11, SLC1A4, SLC43A2, LAT2, SLC38A2, SLC1A6, SLC7A6, SLC1A2, SLC38A1, SLC1A5, SLC1A3, SLC38A4, SLC1A1, SLC38A3
Column: v1.xml-Table_1-1st_trimester_-_term_expression; v1.xml-Table_2-Mean_1st_trimester_methylation_beta_units

Paper: PMC6049612
